Paper: PMC13599929
Source: Rummagene, which extracts columns of genes from supplementary tables. Genes are given as human symbols even where the study used another organism, and not in the table's order.

Column: bmjph-4-3-s001.docx-1-Search_Number
Genes (19): RPS20 RPS23 PSMD1 RPS15 HTR1E RPS25 RPS26 RPS19 RPS13 RPS17 RPS21 RPS29 RPS28 FAU RPS16 RPS18 RPS24 RPS27 RPS5
